Gene lists read by software from the paper's tables and supplementary files (Rummagene). Names were converted to human gene symbols, whatever the organism studied; row order is not kept.

Genes (7): CD68 CD163 CD209 CD33 MSR1 SIGLEC1 STIM1
Column: cancers-13-04712.nxml--Cell_Types_and_Markers
Caption: [93] and include hundreds of registered clinical trials, only a few focus on BCa (**Table 3**)  Clinical trials including bladder cancer with agents targeting macrophagesTLRHDACPI3KCD40CD47

Paper: PMC8467100
